Gene lists read by software from the paper's tables and supplementary files (Rummagene). Names were converted to human gene symbols, whatever the organism studied; row order is not kept.

Genes (5): GAPDH, KDR, MCAM, NOS3, PECAM1
Column: SCT3-8-35.nxml--Unnamed_0
Caption: proteomic analyses were used to quantify the relative abundance of seven proteins of interest **2**  Precursor ions and their corresponding fragment ions assessed in parallel reaction monitoring liquid chromatography tandem‐mass spectrometry assays. Two proteotypic peptides (i.e., precursor ions) per protein of interest were selected to undergo collision‐induced dissociation, and up to nine fragment ions per peptide were used to generate extracted ion chromatograms. The amino acid sequence, charge state and mass‐to‐charge ratio of each proteotypic peptide is delineated, as well as their corresponding b‐ and y‐fragment ionsProteinGAPDHCD31VE‐cadherinVEGFR2vWFeNOSCD146

Paper: PMC6312449
